Paper: PMC11226401
Gene lists read by software from the paper's tables and supplementary files (Rummagene). Names were converted to human gene symbols, whatever the organism studied; row order is not kept.

Column: 41388_2024_3068_MOESM1_ESM.pdf-0-NOTCH1
Genes (9): RBM14 HNRNPK ABCC4 NONO MYC ABCC5 FUS SFPQ NOTCH2
